Paper: PMC10696091
Source: Rummagene, which extracts columns of genes from supplementary tables. Genes are given as human symbols even where the study used another organism, and not in the table's order.

Column: 43705_2023_338_MOESM12_ESM.csv--Gene
Caption: pathways: bacterial infection response, endocytosis, oxidative phosphorylation, and ferroptosis (Fig. 4A, B; Supplementary Data **S11**)  Supplementary table S11
Genes (930): AAMDC, AAR2, ABCB6, ABHD12, ABHD8, ABITRAM, ABRACL, ABTB1, ACOT7, ACOT8, ACP1, ACSF3, ACTR3, ADCK1, AFMID, AGK, AHCY, AIFM1, AIFM3, AIG1, AIP, AK1, AKAP8L, AKIRIN2, ALG5, ALG8, ALKBH6, ALYREF, ANAPC11, ANAPC15, ANAPC16, ANAPC2, ANKRD37, ANKRD39, ANKRD54, ANKZF1, ANP32B, AP2S1, APIP, APOC2, APOO, APRT, ARF1, ARFGAP2, ARHGAP4, ARHGDIA, ARL8A, ARPC3, ARPC4, ARPC5L, ARRB2, AS3MT, ASB6, ASF1A, ASGR1, ASMTL, ASPSCR1, ATF5, ATG101, ATG4D, ATG5, ATP5F1C, ATP5IF1, ATP5MC3, ATP5MG, ATP5MJ, ATP6AP1, ATP6V0B, ATP6V1E1, ATP6V1F, ATP6V1H, AUH, AUP1, AVPI1, B2M, BACC1, BAX, BBC3, BBIP1, BBLN, BCAP31, BCAS4, BCCIP, BCL2L12, BCL3, BID, BLOC1S3, BOLA3, BORA, BRD4, BRD7, BRF2, BRMS1, BSCL2, BTG2, BUB3, BUD23, C14orf119, C15orf40, C19orf53, C19orf73, C1GALT1C1, C1QBP, C2, C8orf76, C9orf40, C9orf78, C9orf85, CA8, CACNA1A, CAPNS1, CARMIL3, CARS2, CASK, CBX4, CBX8, CCDC107, CCDC124, CCDC137, CCDC167, CCDC22, CCDC32, CCDC59, CCL20, CCNL1, CCNQ, CCT7, CD99, CDC16, CDK16, CDK2AP2, CDK5, CDKN2D, CDKN3, CENPB, CENPM, CENPW, CETN2, CHCHD2, CHCHD3, CHMP2A, CHRNA10, CHST7, CIAO2A, CIAO2B, CIB1, CISD3, CKS2, CLEC18A, CLK3, CLN6, CLNS1A, CLVS1, CMC1, CMC2, COA3, COA4, COMMD1, COMMD3, COMMD4, COMMD9, COMTD1, COPE, COPS9, COQ10A, COQ3, COX14, COX17, COX4I1, COX5A, COX6A1, COX6B1, COX6C, COX7A2, COX7B, COX8A, COXFA4, CREB3, CREM, CRIPT, CRTC2, CSK, CSNK1D, CSNK2A1, CSNK2B, CSTF3, CTRL, CTU1, CUEDC2, CYB5R4, DAP3, DCTN6, DCXR, DDA1, DDRGK1, DDX27, DDX39A, DEDD2, DENND10, DENND1A, DHRSX, DIABLO, DKC1, DNAJA1, DNAJB11, DNAJB12, DNAJC15, DNAJC25, DNM1, DNTTIP1, DOLK, DOLPP1, DPH7, DPM1, DPM2, DPM3, DPP7, DRAM2, DRG1, DUS1L, DUSP2, DYNLRB1, DYNLT1, EBP, EBPL, ECE2, ECHS1, EDF1, EFNA1, EIF2B4, EIF2S2, EIF3J, EIF3K, EIF3M, EIF4EBP1, EIF5A, EIPR1, ELOB, ELOC, ELOF1, ELP5, EMC3, EMC4, EMC6, EMC7, EMC8, EMC9, EMD, ENDOG, EPS8L3, ERGIC3, ERP29, ERP44, ESYT3, ETFA, EWSR1, EXD3, EXOSC1, EXOSC8, EZH2, F8A1, FAM167B, FAM204A, FAM219A, FAM3A, FAM43A, FAM50A, FARSA, FASTK, FASTKD5, FAU, FBXL12, FBXL15, FBXO33, FFAR2, FGFBP3, FITM1, FITM2, FKBP1A, FKBP2, FN3KRP, FNBP4, FRAT1, FRAT2, FSCN3, FTL, FUOM, FXN, GABARAP, GADD45G, GCH1, GDI1, GEMIN7, GFI1, GGCT, GHITM, GK, GLA, GLRX, GLRX2, GLRX3, GMIP, GPI, GPKOW, GPR37L1, GPS1, GPS2, GRINA, GSTM4, GSTO1, GTF2A2, GTF2F2, GTF3A, GTPBP6, H1-10, H3-3A, HAGH, HAUS7, HAUS8, HDAC2, HDDC3, HDGF, HES1, HEXA, HIGD1A, HM13, HMBS, HMGB1, HMGB3, HNRNPDL, HNRNPL, HPCAL1, HPRT1, HS3ST5, HSBP1, HSD17B10, HSD17B14, HSF2, HSPE1, HYPK, IDH2, IDH3A, IDH3G, IER2, IER5L, IFI30, IFITM1, IGBP1, IKBKG, ILF2, ING1, IRF2BP1, IRF3, ISG15, ISG20, ITPA, JMJD6, JPT1, JTB, KARS1, KATNA1, KCNJ2, KCNMB3, KCTD17, KDELR1, KHK, KIF21B, KIFBP, KLRB1, KRTCAP2, KXD1, LAGE3, LAMTOR2, LAS1L, LENG1, LEPROTL1, LGALS3BP, LIG1, LIMD2, LIN37, LOC728743, LRRC37A3, LRRC43, LRRC45, LRRC74A, LSM1, LSM4, LSM5, LSM7, LSM8, LSMEM1, LTBR, LY6G5C, LYRM1, MAFG, MAGED4, MAGEF1, MANF, MAP1LC3A, MAP1LC3B, MAP1LC3B2, MAP2K1, MAP3K8, MCAT, MCMDC2, MCRS1, MCTS1, MDK, MEA1, MED22, MED27, MED4, MESP1, MESP2, METRNL, METTL25B, MFSD6L, MGME1, MICU2, MID1IP1, MIGA2, MKKS, MORF4L2, MORN2, MPDU1, MPP1, MRPL12, MRPL15, MRPL18, MRPL34, MRPL36, MRPL38, MRPL4, MRPL41, MRPL47, MRPL48, MRPL50, MRPL52, MRPL54, MRPL57, MRPL58, MRPL9, MRPS11, MRPS12, MRPS2, MRPS21, MRPS26, MRPS33, MSI1, MSS51, MSX1, MTCH2, MTFMT, MTFP1, MTHFD2, MTHFS, MTIF3, MTLN, MVB12A, MVB12B, MXD3, MYL12B, MYLK2, MZT1, NAA10, NAA20, NAALADL1, NAE1, NANS, NARF, NARS2, NAXD, NAXE, NCOA7, NDOR1, NDUFA1, NDUFA13, NDUFA2, NDUFA3, NDUFA8, NDUFAF1, NDUFAF4, NDUFAF5, NDUFB11, NDUFB2, NDUFB3, NDUFB4, NDUFB8, NDUFB9, NDUFC2, NDUFS2, NDUFS3, NDUFS6, NECAB3, NECTIN2, NELFB, NENF, NEURL1, NFIL3, NFKBIB, NFKBID, NFS1, NINJ2, NKAP, NME2, NMRAL1, NONO, NOP10, NOP56, NOPCHAP1, NOSIP, NR1H2, NR2C2AP, NRL, NSDHL, NSFL1C, NSG2, NSMCE3, NSMCE4A, NSMF, NT5C3A, NT5C3B, NTMT1, NUCB1, NUDT1, NUDT19, NUDT22, NUDT5, NUDT8, NUTF2, NXT1, ODF2, OLA1, ORMDL1, OSER1, OSM, OST4, OTOF, OTUD5, OXCT2, OXLD1, OXT, PAF1, PAFAH1B3, PAM16, PANK2, PARK7, PARP16, PAX6, PAXX, PCBD1, PCGF6, PCID2, PCK2, PCNA, PCYT2, PDCL3, PDHA1, PDHX, PDRG1, PDZD11, PEBP1, PEX16, PEX7, PFDN4, PFKFB1, PHF11, PHPT1, PIGA, PIGB, PIGF, PIGZ, PIM2, PIM3, PIPOX, PIR, PLA2G4C, PLEKHJ1, PLIN2, PMAIP1, PMF1, PNN, PNRC1, POLR1D, POLR2F, POLR2H, POLR2I, POLR3F, POLR3K, POMP, POU2AF1, POU2F1, PPA1, PPCDC, PPIA, PPIAL4C, PPIB, PPIF, PPP1R2, PPP2R2D, PPP2R3B, PQBP1, PRAF2, PRCC, PRDX2, PRDX4, PREB, PRELID1, PREP, PRKRA, PRMT2IP, PROSER1, PRR5, PRR5L, PSENEN, PSMA1, PSMA2, PSMA3, PSMA4, PSMA5, PSMA7, PSMB1, PSMB3, PSMB4, PSMB5, PSMB7, PSMC1, PSMC3, PSMC4, PSMC6, PSMD10, PSMD14, PSMD4, PSMD6, PSMD7, PSMD8, PSME1, PSME2, PSME3IP1, PSMG2, PSMG3, PTGES2, PTPMT1, PTPRA, PTRH1, PTRHD1, PTS, PYCR1, QTGAL, RAB15, RAB3A, RAB40B, RAB4B, RAB5IF, RAB8A, RAB9A, RABAC1, RAD9A, RALY, RANGRF, RASSF4, RBM42, RBMX, RBMX2, RBX1, RCN1, RCN2, RELT, REX1BD, REXO4, RFK, RFNG, RFXAP, RHBDD2, RHEB, RILPL2, RIPPLY3, RLN1, RMDN3, RNASEH2B, RNASEK, RNF113A, RNF114, RNF181, RNF5, ROMO1, RP9, RPAIN, RPL10, RPL13A, RPL18, RPL18A, RPL23, RPL23A, RPL24, RPL27A, RPL28, RPL35, RPL35A, RPL37, RPL38, RPL39, RPL4, RPL7A, RPLP1, RPLP2, RPP25L, RPS11, RPS13, RPS16, RPS17, RPS19, RPS20, RPS24, RPS27, RPS27L, RPS29, RSL24D1, RTRAF, RUVBL2, RWDD1, SAA4, SAP18, SAPCD2, SAT1, SAT2, SCAMP2, SCAND1, SCNM1, SDHAF1, SEC11A, SEC61B, SECTM1, SELENOK, SELENOO, SELENOS, SERF2, SERP1, SET, SF3B4, SF3B5, SF3B6, SFT2D1, SH3GLB2, SHFL, SHTN1, SLC25A19, SLC25A29, SLC25A38, SLC25A5, SLC25A6, SLC2A8, SLC35D2, SLC35E4, SLCO3A1, SLIRP, SLTM, SMG9, SMIM7, SMOX, SMPD2, SMS, SNAPC4, SNRNP25, SNRPA1, SNRPB, SNRPB2, SNRPD2, SNRPF, SNRPG, SNX22, SNX3, SOWAHD, SPATA2L, SPCS1, SPCS2, SPG21, SPINDOC, SPOUT1, SPRYD7, SPTSSA, SRP14, SS18L2, SSBP1, SSNA1, SSR2, SSR4, ST7, STIP1, STRBP, STX5, SUGP1, SUGT1, SURF1, SURF2, SURF4, SURF6, SWI5, SYNGR2, SYNGR3, SYS1, TALDO1, TARS1, TBC1D20, TBCD, TBPL1, TDP2, TERF2IP, TEX19, TEX261, TEX30, TFE3, TFPT, TGDS, TGIF1, THAP3, THEM6, TIGD3, TIMCC, TIMM17B, TIMM50, TM2D2, TM2D3, TMED1, TMEM11, TMEM126A, TMEM147, TMEM160, TMEM163, TMEM176A, TMEM183A, TMEM187, TMEM198, TMEM208, TMEM214, TMEM216, TMEM242, TMEM256, TMEM270, TMEM44, TMEM70, TMEM74B, TMUB1, TMX2, TNNC2, TOR1A, TOR1B, TOR2A, TP53I13, TP53RK, TPRA1, TPRKB, TPRN, TPT1, TRAF2, TREX1, TRIB3, TRIM11, TRIR, TRMT2B, TRMT6, TRPT1, TSEN34, TSPAN33, TSR2, TTC32, TTF1, TTI2, TUBB4B, TXNRD1, UBA52, UBALD1, UBALD2, UBB, UBE2J1, UBE2N, UBE2V1, UBL4A, UBL5, UBXN1, UCK1, UCP2, UGT1A3, UPF3B, UQCC3, UQCR10, UQCRC1, URM1, USE1, USF1, USP20, UXT, VBP1, VPS16, VPS29, WBP4, WDR45, WDR83OS, WHAMM, WIPI1, XKR8, XRCC1, YAF2, YIF1B, YJU2B, YWHAB, ZBED1, ZC3H12A, ZC3H3, ZCCHC3, ZDHHC12, ZDHHC13, ZDHHC16, ZDHHC6, ZDHHC9, ZFPM1, ZFYVE19, ZFYVE27, ZMYND19, ZNF296, ZNF408, ZNF444, ZNF511, ZNF524, ZNF746, ZNF777, ZNF784, ZNG1B, ZNHIT3, ZP3
